Paper: PMC11587613
Source: Rummagene, which extracts columns of genes from supplementary tables. Genes are given as human symbols even where the study used another organism, and not in the table's order.

Column: 13023_2024_3465_MOESM2_ESM.xlsx-Sheet1-Table_S1_Primer_sequences_used_for_genomic_PCR_and_RT-qPCR
Genes (5): FTH1 ACO1 TFRC IREB2 ACTB
